Source: Rummagene, which extracts columns of genes from supplementary tables. Genes are given as human symbols even where the study used another organism, and not in the table's order.

Genes (583): ABCA12, ABCA4, ABCC3, ACKR2, ACKR4, ACTN3, ADAM28, ADAM32, ADAMDEC1, ADAMTS1, ADAMTS3, ADAMTS5, ADAMTSL3, ADAMTSL5, ADCY2, ADGRE1, ADORA1, ADPRHL1, ADRA2B, AGBL1, AGR2, AGT, AGXT, AK7, AKAP12, ALDH1L1, ALDH1L2, ALDOB, ALK, ALPK3, AMER2, AMY2A, ANGPT4, ANKRD18B, ANO2, ANO3, APOA2, APOB, APOBEC1, APOBEC2, APOBEC4, APOD, AREG, ARL14EPL, AS3MT, ASB5, ASIC4, ASPM, ASPN, ASXL3, ATP6V1B1, ATP8B3, AVPR2, AXDND1, B3GNT3, BAIAP2L2, BARX1, BCHE, BEAN1, BECN2, BHMT2, BICC1, BICDL2, BMAL2, BPIFA2, BRDT, C16orf90, C16orf96, C1QC, C1QL3, C22orf15, C2orf72, C4A, C4BPB, C6orf141, C7, CA12, CACNA1E, CACNA1H, CACNG1, CACNG6, CACNG8, CADM1, CARNS1, CASKIN1, CBLC, CBX2, CCDC13, CCDC141, CCDC150, CCDC160, CCDC180, CCDC190, CCDC194, CCDC74A, CCDC74B, CCDC92B, CCKBR, CCL13, CCL24, CCL26, CCNI2, CCR9, CD84, CDC20, CDC20B, CDC42EP5, CDCA3, CDHR4, CDK1, CDK5R2, CDON, CEACAM21, CEACAM5, CECR2, CENPF, CFAP157, CFAP52, CFTR, CGB7, CH25H, CHODL, CIART, CIMIP1, CLDN8, CLEC12A, CLEC4G, CLIC6, CLMB, CLRN3, CLTRN, CNNM1, CNTN3, CNTN6, COL17A1, COL25A1, COL7A1, COX8C, CPA1, CPA3, CR2, CRACR2B, CRB1, CRHR2, CRYBA2, CSF2RA, CSMD3, CSNK1A1L, CST6, CSTL1, CTAGE9, CTSG, CWH43, CX3CL1, CXCR2, CXCR5, CYP11A1, CYP1A1, CYP27C1, CYP3A43, CYP4F12, CYP4Z1, DDC, DEFB4A, DEPDC7, DIRAS3, DISP2, DISP3, DKK2, DLC1, DNAH10, DNAH7, DRC1, DRC7, DRP2, DSCC1, DUSP6, DYNLT5, EBF2, ECRG4, EFCAB12, EFCAB6, EFEMP1, EFHB, EFNA3, EGR3, ELANE, EMCN, ENGASE, ENTREP2, EPCIP, EPGN, EPHA4, EPOP, ERLN, ESYT3, EYA2, FA2H, FABP4, FADS6, FAM13C, FAM216B, FAM228A, FANCB, FAR2, FCGBP, FCRL5, FFAR4, FGF10, FGF16, FGF17, FGF19, FGF7, FGFR2, FGFR4, FGG, FILIP1, FKBP5, FKBP6, FMO2, FNDC11, FOS, FOXA1, FOXN4, FREM3, FRRS1L, FSCN2, FUT3, GABRA3, GABRD, GABRP, GAL3ST2, GAREM2, GARIN1B, GDF15, GDF6, GH1, GJB1, GJB2, GJB5, GLRB, GLS2, GNGT1, GOLGA7B, GPA33, GPR142, GPR27, GPR88, GPRC5C, GPRIN1, GRHL3, GRIK2, GRIK4, GRIN3B, GRM5, GSDME, H2BC26, H2BC9, HACD1, HAO2, HCAR1, HCAR3, HCRTR2, HHATL, HIGD2B, HKDC1, HLF, HMGCLL1, HOXA11, HOXB2, HOXC5, HOXD8, HP, HPN, HRCT1, HSD17B13, HSD17B2, HSFX1, HSPB7, HTR3A, HTR3C, IGFL1, IL12A, IL33, IL5RA, IMPA2, INHBB, INSC, INSL4, INSRR, IRX2, ITGB6, ITIH2, IYD, KAZALD1, KCNA10, KCNA2, KCNA3, KCNA4, KCND3, KCNK5, KCNT2, KIAA0408, KIAA1549, KIF18B, KIF26A, KIR2DL1, KIR2DS4, KLHL31, KLK14, KPNA7, KRT6A, LAMA3, LAMC2, LARP6, LCN1, LCN10, LCN12, LHB, LHX2, LIME1, LPAR3, LRAT, LRGUK, LRRC18, LRRC26, LRRC52, LRRN1, LTC4S, LYPD2, MAD2L1, MAGEA3, MAK, MAMDC2, MAOA, MAP3K15, MARCHF10, MAST1, MCIDAS, MCOLN3, MDFI, MEDAG, MEGF10, MEIOSIN, MKI67, MKX, MLIP, MMP1, MMP11, MMRN1, MND1, MNDA, MS4A2, MSH4, MSTN, MT1M, MTUS2, MUC1, MYOZ1, NANOGP8, NCAM2, NCBP2L, NCMAP, NETO2, NLGN4X, NLRP11, NMU, NOL4, NPC1L1, NPFFR1, NPIPB12, NPIPB5, NPIPB7, NPPA, NQO1, NR2E1, NRN1, NRXN2, NT5DC4, NTS, NTSR1, NUP210L, NUSAP1, ONECUT1, OPN3, OPRD1, OR51B5, OR7A5, OVCH2, OVGP1, PABPC4L, PAPPA2, PCDH20, PCDH7, PCDHA13, PCDHA6, PCDHB8, PDLIM4, PDX1, PDZRN4, PEG3, PF4, PGC, PHYHIP, PIK3C2G, PIMREG, PIP5K1B, PKIB, PLA2G1B, PLA2G2F, PLA2G4B, PLAAT5, PLEKHG4, PLEKHS1, PLGLB2, PLIN1, PLIN4, PLK1, PLK5, PLPP4, PODXL2, POU4F1, PPIL6, PPM1H, PPP1R1A, PRDM7, PRKCG, PRND, PROK1, PROM1, PRR11, PRSS2, PRSS3, PRSS33, PSCA, PTGER1, PTGS2, PTPRN, PTPRU, PYY, RAB36, RBM11, RBM20, RERGL, RETREG1, RFPL3, RGMA, RGS17, RGS20, RHBDL3, ROPN1L, RORB, RPS6KL1, RSKR, S1PR5, SAA2, SALL4, SAMD13, SCN9A, SDR9C7, SEMA5A, SERPINA6, SERPIND1, SERTM1, SFTPA2, SHANK1, SIX1, SKA3, SLC13A5, SLC14A2, SLC15A1, SLC16A9, SLC17A3, SLC22A31, SLC23A1, SLC24A3, SLC27A6, SLC30A8, SLC35D3, SLC4A8, SLC60A1, SLC6A11, SLC6A13, SLC6A17, SLC6A2, SLC7A10, SLC7A4, SMIM32, SMPDL3B, SMTNL1, SOFU1, SORBS2, SOX9, SPAG4, SPDYE2B, SPDYE4, SPESP1, SPIC, SPINK13, SPINK14, SPINK5, SPRR1A, SPRR2D, SPTBN2, SPTLC3, SRSF12, ST8SIA2, STAC, STAP1, STIL, STRIT1, STXBP5L, STYK1, SULF1, SYCP2L, SYT15B, SYT16, SYT2, TACC2, TAS2R20, TCN1, TENM4, TEX101, TEX11, TEX35, TFEC, TFPI2, THBS4, THPO, TK1, TKTL2, TLL1, TLR4, TMC2, TMEFF1, TMEM100, TMEM132B, TMEM171, TMEM190, TMEM215, TMEM229A, TMEM269, TMEM40, TMEM82, TMEM92, TMPRSS3, TMPRSS5, TNFRSF13C, TNIK, TNNT2, TOGARAM2, TPPP, TRDN, TRIM58, TRIM7, TRPA1, TSPAN32, TSPAN7, TULP1, UBE2C, UBE2QL1, UGT2B4, UNC13A, UNC13C, UROC1, USH1G, VCAN, VEGFA, VGF, VSTM2L, VWDE, WFDC12, WFDC5, WSCD1, XKR6, YBX2, ZBBX, ZIC2, ZNF135, ZNF154, ZNF177, ZNF418, ZSCAN5B
Column: DataSheet1.xlsx-TableS1_module9-gene-gene

Genes (138): ACAN, ACHE, ADAMTS1, ADAMTS13, ADAMTS14, ADAMTS15, ADAMTS16, ADAMTS17, ADAMTS18, ADAMTS2, ADAMTS20, ADAMTS6, ADAMTS7, ADAMTS8, BCAN, CD44, COL13A1, COL15A1, COL17A1, COL18A1, COL28A1, COL2A1, COL4A2, COL4A3, COL4A4, COL4A5, COL4A6, COL5A1, COL6A3, COL7A1, COL8A2, COL9A1, COL9A2, COL9A3, CTSA, DCC, DCN, DDR1, DDR2, ECM1, EFEMP1, EGFLAM, EVA1B, FBLN1, FBLN2, FBLN5, FBN1, FBN2, FBN3, FRAS1, FREM1, FREM2, FREM3, GPC1, GPC2, GPC3, GPC5, GPC6, HMCN1, HMCN2, ISLR, ITGA1, ITGA10, ITGA2, ITGA5, ITGA6, ITGA8, ITGAM, ITGAV, ITGAX, ITGB2, ITGB4, ITGB6, ITGB7, ITGB8, LAD1, LAMA3, LAMA4, LAMB2, LAMB3, LAMC3, LOXL1, LOXL2, MATN1, MEP1A, MMP1, MMP14, MMP17, MMP7, MMRN2, MPZL2, MUSK, NELL2, NID2, NPNT, NTN4, OGN, P3H1, P3H2, PAPLN, POSTN, PTN, PXDN, RECK, ROBO2, ROBO4, SDC1, SDC4, SEMA3B, SERPINF1, SLIT2, SLIT3, SMC3, SMOC1, SPARCL1, SPOCK1, SPOCK2, SPON1, SPON2, TENM2, TENM3, TENM4, TGFB2, THBS1, THBS2, THBS4, TIMP1, TIMP2, TIMP3, TINAG, TLL1, TNC, UNC5A, UNC5D, VCAN, VTN, VWA1, VWA2
Column: DataSheet2.xlsx-TableS2_TCGA_diffOut-Gene

Paper: PMC11868062
